Paper: PMC4222097
Gene lists read by software from the paper's tables and supplementary files (Rummagene). Names were converted to human gene symbols, whatever the organism studied; row order is not kept.

Column: 1756-0500-6-496.nxml--Gene
Caption: Union of Basic and Clinical Pharmacology database website [29] (http://www.iuphar-db.org) and expression data from **1**  Class A GPCRs significantly regulated in human heart diseaseGPR78HCRTR2S1PR2OPN3F2RL1HTR7S1PR4GPR171MRGPRX2GPR37L1HRH2CCR2BDKRB1
Genes (15): PTGER3 LTB4R GPR4 GPR34 ACKR1 FPR2 MRGPRF CXCR4 P2RY14 P2RY2 C5AR1 ADRB1 P2RY13 HTR2B S1PR3

Column: 1756-0500-6-496.nxml--Gene_1
Genes (15): P2RY11 TAAR1 P2RY6 GPR161 RXFP3 PTGER2 CMKLR1 GALR2 GPR3 TSHR LPAR3 P2RY12 ADRA1B NPBWR1 GPR84

Column: 1756-0500-6-496.nxml--Gene_2
Genes (13): CCR2 HCRTR2 GPR78 OPN3 GPR171 BDKRB1 MRGPRX2 HRH2 HTR7 S1PR4 S1PR2 F2RL1 GPR37L1
